Paper: PMC11207439
Source: Rummagene, which extracts columns of genes from supplementary tables. Genes are given as human symbols even where the study used another organism, and not in the table's order.

Column: plants-13-01710.nxml-Table_1-Chemical_Structure
Genes (5): ACKR2 CENPX DIO2 MAB21L3 UBA7
